Paper: PMC4728432
Gene lists read by software from the paper's tables and supplementary files (Rummagene). Names were converted to human gene symbols, whatever the organism studied; row order is not kept.

Column: srep19771-s5.xls-Differentially_Expressed_Genes-Gene_Symbol
Caption: Supplementary Table S4
Genes (808): A2ML1, AADAT, ABAT, ABCA3, ABCC8, ABCD1, ABTB2, ACADSB, ACE2, ACOT4, ACOT9, ADA, ADAMDEC1, ADCY1, ADCY9, ADGRG6, ADIRF, ADM, ADORA2B, AFF3, AGO2, AGR2, AGR3, AGTPBP1, AHNAK, AIF1L, AIM2, AK2, AK4, AKR1B10, AKR1B15, AKR7A3, ALDH1A3, AMD1, AMER1, ANKMY1, ANKRA2, ANKRD30A, ANKS1B, ANLN, ANXA9, APBB2, APBB3, APH1B, AQP9, ARL3, ARL9, ARMCX2, ARRDC5, ARSG, ART3, ASB13, ASNS, ASS1, ATL2, ATOSA, ATP11C, ATP13A5, ATP5MC2, ATP6V1C2, ATP7B, ATRIP, AURKB, BATF2, BBOF1, BBOX1, BBS1, BBS4, BCAM, BCAS4, BCL11A, BCL11B, BCL2, BEND3, BHLHE40, BIRC5, BLM, BMPR1B, BNIPL, BORA, BORCS7, BRD8, BTF3, BTG2, BTG3, BTRC, BUB1, BYSL, C17orf58, C1orf198, C1orf21, C21orf91, CA12, CA9, CALML5, CALR, CAMLG, CAPN8, CARD10, CARD9, CASP14, CBX2, CCDC106, CCDC170, CCDC191, CCDC24, CCDC68, CCDC74A, CCDC9B, CCL13, CCL20, CCL8, CCNA2, CCNB2, CCND1, CCNE1, CCNG2, CCNYL1, CD163L1, CD19, CD38, CD7, CD79A, CD82, CDC123, CDC20, CDC25A, CDC25B, CDC42EP1, CDC45, CDCA2, CDCA5, CDCA7, CDCA8, CDH3, CDK12, CDK6, CDKL3, CDKN2A, CEBPB, CELSR2, CENPA, CENPE, CENPN, CENPO, CENPW, CEP55, CERS6, CFAP119, CFAP184, CFAP69, CFAP91, CGN, CHCHD5, CHEK1, CHRD, CHRNA5, CHST15, CHST3, CHST4, CIPC, CIRBP, CLBA1, CLCA2, CLDN8, CLIC3, CLSTN2, CMBL, CMC2, CMYA5, COL13A1, COL4A5, COQ7, COX6C, COXFA4L2, CPA4, CPEB2, CREB3L2, CRIP1, CSAD, CST3, CSTB, CT83, CTLA4, CTPS1, CTSC, CTSV, CX3CL1, CXCL10, CXCL17, CXCL8, CXCL9, CXXC5, CYB5D1, CYB5D2, DACH1, DAPK1, DBNDD2, DCDC1, DCPH1, DDC, DEFB1, DEGS2, DEPDC1, DESI1, DHCR7, DIAPH3, DIPK2A, DKK1, DLGAP5, DNAAF19, DNAI7, DNAJB11, DNAJC12, DNAJC3, DNALI1, DNMT3B, DONSON, DRAM1, DRC3, DSC2, DYNC2LI1, DYNLRB2, DYSF, E2F2, E2F3, E2F4, ECE2, ECI2, EDN1, EFHC1, EGFL6, EGFR, ELF4, ELF5, ELOVL2, ELP2, EML4, ENO1, ENPP3, EPB41L5, EPHB1, EPHB6, ERBB3, ERO1A, ESR1, ETV7, EVA1B, EVL, EXO1, EXOC6, EZH2, FAAH, FABP7, FAM120AOS, FAM171A1, FAM174A, FAM234B, FAM241A, FAM3D, FBP1, FBXO15, FDCSP, FERMT1, FGD3, FLNB, FLVCR2, FLYWCH2, FMNL2, FNIP1, FOLR1, FOXA1, FOXC1, FOXM1, FRS2, FSIP1, FUT3, FUT4, FUT8, FXYD5, FZD9, G6PD, GABBR2, GABRE, GABRP, GAL, GAMT, GART, GASK1B, GATA3, GBP1, GBP5, GCNT2, GFRA1, GHDC, GLI3, GLIPR2, GLYATL2, GMPR2, GMPS, GNLY, GPI, GPR160, GPRC5B, GPSM2, GPT2, GRAMD2A, GREB1, GREB1L, GRK6, GSDMC, GSTM3, GZMB, HAPLN3, HAUS8, HCAR3, HCFC1R1, HDAC11, HHAT, HJURP, HK3, HLA-DOB, HLA-E, HLA-F, HMGA1, HMGCL, HPCAL1, HPDL, HPN, HSD17B2, HSD17B4, HSD17B8, HTR3A, ICOS, IDH2, IDO1, IFI30, IFNAR2, IFT140, IFT43, IGF1R, IGF2BP3, IGFBP2, IGFBP4, IL15RA, IL18BP, IL21R, IL2RA, IL32, IL6ST, IMPA2, INAVA, INPP4B, INPP5J, IQCK, IRAK1, IRS1, IRX6, ISG20, ITGB7, ITM2C, ITPRIP, JMJD8, KARS1, KCNG1, KCNK12, KCNN4, KCNS1, KCTD3, KCTD6, KDM4B, KGD4, KIAA0040, KIAA0232, KIF12, KIF13B, KIF14, KIF2C, KIF4A, KIFC1, KIR2DL1, KIR2DL4, KLF11, KLHDC2, KLHDC9, KLHL36, KLK5, KLK6, KLK7, KLK8, KRT16, KRT18, KRT6A, KRT6B, KRT6C, KRT81, KRT86, KYNU, LAD1, LAG3, LAMP3, LAX1, LBP, LBR, LCN2, LCT, LEMD1, LIAT1, LILRA5, LILRB2, LILRB3, LIMK1, LIPG, LMNB2, LMNTD2, LMO4, LONRF2, LPIN1, LRBA, LRIG1, LRP8, LRRC17, LRRC56, LRRC8B, LRTOMT, LSR, LTA, LY6D, LYN, LYPD6, LYPD6B, LYZ, LZTFL1, MACIR, MAGED2, MALL, MAP3K5, MAPRE2, MAPT, MARCO, MAST4, MASTL, MATN3, MCCC1, MCM10, MCM5, MCOLN2, MDP1, MEIS3, MELK, MEMO1, MICALL1, MID1, MINDY1, MLKL, MLPH, MMP12, MRAP2, MRAS, MRFAP1L1, MRPL2, MRTFB, MSL3, MSN, MST1, MTFR2, MTHFD1L, MVD, MYB, MYG1, MYL5, MYO1G, MYO5C, MZF1, NAMPT, NAT1, NBEA, NCAPD2, NCCRP1, NCK2, NCOA7, NCS1, NDRG1, NECAB3, NEK11, NFE2L3, NFIB, NFIL3, NIPAL1, NLRC5, NME3, NME5, NOSTRIN, NPAS1, NPNT, NR2E3, NSMCE1, NT5DC2, NUDT12, NUDT16L1, NUP205, NUP62, NUP93, NXPH4, ODAD4, ODC1, ORC1, ORC6, ORM2, OSBPL3, OSCP1, OVOL2, P2RY6, P2RY8, P4HTM, PAK1IP1, PALM, PCBD2, PCP2, PCSK4, PDE7A, PDE9A, PDIA6, PDSS1, PELI1, PEX11G, PEX13, PFKP, PGAM5, PGBD5, PGK1, PGR, PHF19, PHGDH, PHOSPHO2, PHYHD1, PI3, PIERCE1, PIM2, PIR, PLA2G10, PLA2G7, PLAAT1, PLCG2, PLCH1, PLD1, PLEKHF1, PLEKHG1, PLK1, PLOD1, PMP22, PNLIPRP3, PNMA3, PNP, PNPLA4, POLD4, POLQ, POP1, POR, POTEH, POU2AF1, PPARGC1B, PPM1A, PPM1G, PPM1J, PPP1R14B, PPP1R14C, PPP1R3C, PRDX4, PREX1, PRF1, PRKX, PRMT2IP, PROM1, PRR11, PRRG1, PRRT2, PRRT3, PRSS27, PSAT1, PSMB2, PSME4, PTCHD1, PTDSS1, PTN, PTP4A2, PTPRT, PVR, QDPR, QNG1, RAB11FIP3, RAB17, RAB26, RAB27B, RABEP1, RALGAPA1, RALGPS1, RAP2A, RARA, RARRES1, RASAL1, RASAL2, RASD2, RASSF4, RBKS, RBM47, RBMS1, RCOR2, RCOR3, RDH10, REEP5, RERG, RETREG1, RFWD3, RGS11, RGS20, RHOB, RIPK2, RIPK4, RNF145, RNF217, ROGDI, ROPN1, ROPN1B, RPS23, RRAGD, RSPH1, RTL8B, RTN1, RUNDC1, RUNX3, S100A8, S100A9, SAA2, SACK1D, SALL2, SAPCD2, SBSN, SCCPDH, SCNN1A, SCNN1D, SCPEP1, SCUBE2, SDCBP2, SEL1L3, SELENBP1, SEMA3B, SEMA3F, SEMA4D, SERPINA11, SERPINA5, SF3B3, SFXN2, SH3BGRL, SH3GLB2, SHMT2, SIAH2, SIGIRR, SKP1, SKP2, SLAMF8, SLC15A2, SLC22A5, SLC25A35, SLC2A5, SLC2A6, SLC35C1, SLC39A6, SLC41A2, SLC43A3, SLC44A4, SLC4A11, SLC5A6, SLC6A14, SLC7A2, SLC7A5, SLC7A8, SLC9A6, SLCO5A1, SLPI, SLURP1, SMAD5, SMCO4, SMIM14, SMOX, SNAPC2, SNTB1, SOD2, SOS1, SOX11, SP140, SPDEF, SPOPL, SRARP, SRD5A1, SRM, SRPK1, SRPK2, SRSF12, SSH3, ST14, ST6GAL1, ST8SIA1, STAC2, STARD10, STAT1, STC2, STEAP3, STIL, STK32B, STK36, STK39, STMN1, STOX2, STX19, SUOX, SUSD3, SYBU, SYT9, SYTL4, TAP1, TAP2, TAPT1, TBC1D9, TBX19, TBX3, TCEA3, TCEAL1, TCEAL3, TCEAL4, TCTN1, TDO2, TES, TESMIN, TFF1, TFF3, TGFA, THSD4, TICRR, TIGD2, TLE1, TMBIM4, TMC4, TMEM115, TMEM123, TMEM144, TMEM26, TMEM40, TMEM51, TMSB15A, TMSB15B, TNFAIP3, TNFRSF21, TPX2, TRAK1, TRIM45, TRIM69, TRIM8, TRIP13, TRPV6, TTC7A, TTC8, TTK, TTLL4, TTYH1, TTYH3, TUBA4A, TUBB3, TXNDC5, UBASH3B, UBE2E3, UBXN2A, UGP2, UGT8, UNC13D, UPP1, USB1, USP6NL, VAC14, VASN, VAV3, VEGFA, VEZF1, VGLL1, VLDLR, VNN2, VPS37B, WARS1, WDR19, WDR4, WFS1, WNK4, WWP1, XBP1, XDH, XIRP1, YBX1, YEATS2, ZBED2, ZBED4, ZCRB1, ZG16B, ZMYND10, ZNF219, ZNF446, ZNF552, ZNF670, ZSWIM4
